Paper: PMC7479632
Gene lists read by software from the paper's tables and supplementary files (Rummagene). Names were converted to human gene symbols, whatever the organism studied; row order is not kept.

Column: mmc5.xlsx-Table_S4-F_counts_non_F
Caption: it was assigned for all the agrochemicals investigated in Figure 3 are shown in **Table S4**  Table S4. The List of All Agrochemicals (238 Compounds) including the Fluoro-Agrochemicals (127 Compounds) Assigned New ISO Common Names (1998–2020), Related to Figures 3 and 5
Genes (9): ATP5PF, F11, F12, F2, F3, F5, F7, F8, F9
